Paper: PMC11744923
Source: Rummagene, which extracts columns of genes from supplementary tables. Genes are given as human symbols even where the study used another organism, and not in the table's order.

Column: sb4c00697_si_001.pdf-75-Parameter_name
Genes (5): KRT1 KRT4 KRT3 KRT7 KRT5
